Gene lists read by software from the paper's tables and supplementary files (Rummagene). Names were converted to human gene symbols, whatever the organism studied; row order is not kept.

Genes (768): CLEC4A, ALDH3A2, AHSA1, ACTR3, F13A1, STAP1, ADRM1, PDIA4, CYP27B1, TNFRSF17, SELE, ALDH1A2, ARHGAP10, IL32, RDX, CYTH1, LDB3, PKM, HVCN1, SKAP1, CCNA2, SIT1, SELP, IL4R, CFL1, IL1RN, MMD, ARL1, GZMM, CA2, ITGA4, CXCR4, CASQ1, CD4, CXCR2, ITGAM, EVI5, CAPZA1, RAB27B, ACADM, HLA-DQA1, IL17RA, CLTB, PSMC4, KANK2, CYP27A1, B3GALNT1, UBASH3A, KIR2DL1, RARA, FOSL1, ADAM12, THUMPD2, ITGA9, CLEC4C, SORL1, BRIP1, DAPK1, F12, SIRPG, CASP5, DOC2B, MRC1, CD63, TLR8, NIBAN3, TIMM13, IL21R, HSPA4, CEACAM3, ADAM8, CR2, ENC1, GPSM3, BTN3A2, SLC18A2, MPL, PDE6C, P2RX5, LRRC32, CD3D, CD70, PHLDA1, HIVEP2, FCRL6, CD47, C2CD4A, KIR3DL1, SPP1, SLC6A4, DDX17, IL2RB, CDA, IGSF6, NOS2, TIPIN, TAL1, ILDR1, ELMOD3, DACH1, GRB2, FPR1, PELO, ATM, CD14, CEACAM8, TACSTD2, CD79B, AKNA, FCRL5, DPYD, GPRC5C, ITIH2, RGS16, KIR2DS5, P2RY14, ACTG1, CCL5, TNFRSF10C, FCGR3B, TCL1A, RPS9, KRT80, CDH2, TRAF3IP2, FES, HAPLN3, CSNK2A2, BIRC5, EZH2, ABTB1, CFLAR, FCGR3A, USP9Y, ATP10D, TXNIP, ATIC, CLIC3, COL23A1, VNN2, CRTC3, DRC2, DYRK2, IL10RB, SH3KBP1, CD101, EMP1, CLEC10A, PRDX1, HAL, ZEB2, FCRL4, NCOA4, ASGR1, NCAM1, RRP12, CD1D, TRIB2, SIGLEC1, CD200, MARCO, INKA2, CTSD, LMNB1, HS2ST1, RBMS3, NEFL, APOL3, BST1, CCL13, CD3E, LONRF3, GNLY, IL12A, DUSP14, DLL4, ABAT, CSRP2, SIGLEC8, S100A4, ASB2, TREM2, GPT2, ICAM3, IL18BP, DUSP6, C1QC, MAPK7, CCR7, BMI1, S100A8, MDH1, CYBB, AHNAK, UBA52, CLEC17A, CD180, S100A9, CREB3L4, CXCL1, CTPS1, CFHR3, STX4, MAN1B1, AKT3, PKD2L2, ICAM2, PROK2, BASP1, ZAP70, MMP15, DAPK2, FCRL3, NCF1, CD8A, BTN2A2, IRAG2, CD59, CTSS, CNR1, CD40, CD300E, HLA-DPA1, MYL6B, S100A12, MINPP1, CRTAM, AKR7A3, CDHR1, CDK5, HIGD1A, TMED2, FSTL1, FLT3LG, GPX1, FRAT2, KDM4C, CD72, CCL4, PDCD1LG2, C5AR2, C1QB, BCL6, BCL2L1, FBXO30, RHOA, NCR2, ZCRB1, RPS7, LSP1, CYRIA, FKBP4, LCORL, L1CAM, CD96, SIGLEC14, C1orf54, CETN3, CPA3, TRADD, CSE1L, RNASE2, IL5RA, UPP1, PQBP1, RPL37A, GZMK, TMBIM6, CXCR1, DYNLL1, FFAR2, GM2A, UQCRB, PTGS1, IL34, ITGA2B, PHRF1, NOTCH3, KIR2DS2, EMP3, IARS1, LGMN, FYN, CD207, SLC15A3, TMPRSS3, HEY1, GLIPR1, ELMO2, RUNX2, CCR2, PSAP, CRYBB1, AQP9, PDGFRL, CD7, LAMC1, FCGR2C, HS3ST1, PLA2G4A, TPK1, IL17C, DAZAP2, COL4A4, STAT5A, FCRL2, GBP3, NFATC2IP, AICDA, PTGIR, WIPF1, P2RY10, HK3, CCL26, PIK3IP1, NCR1, CD19, MSRB1, OFD1, ADAMTS3, SYNM, FCRLA, TLR9, FUT5, ETS1, HOXA1, XRCC6, CLEC7A, MICB, ALDH9A1, CLIC2, MICA, CSF1, GREM2, KIR2DL3, BCL11B, ANK1, PTGS2, AXL, CD37, SFXN3, TEX264, GUSB, ATP5F1A, BACH2, GNG7, ENPP1, CD6, FZD2, IGF1, RRAGD, FOSB, FGF7, MAGED1, NUCB2, FADD, MICAL3, DDX55, CALD1, METTL21A, TOGARAM2, GFPT2, HSD11B1, LTK, LRP1, ITGAL, CCR9, SAMSN1, ATP6V1B2, CD2, CDC7, COL5A3, PLAU, FCGR2A, CD22, HSPB6, SIRPA, LAIR2, ABCA1, GATA2, DNAJC12, MFAP3L, LST1, KLHL7, MS4A6A, ITGB2, PTRH2, BST2, HAVCR1, GZMA, EIF1, FCAR, GPR18, CHST15, VNN1, HDGFL2, SIGLEC6, KNTC1, NAA16, PTGER2, RYR1, CDH3, GSTA4, STEAP4, IL23A, CARD8, PORCN, CD52, DAB2, PNPLA6, LAMP2, CTBS, PTGES2, FGF18, CDC5L, ADGRE3, CD160, NOL11, RNF125, CCL3L3, UPK3A, IL3RA, FCN1, DAXX, LRRC42, TFEC, GPR27, DAB1, COL4A1, SERTAD2, MMP12, FUCA1, GMPR, BTNL8, DUSP2, IVNS1ABP, WNT5B, CD151, TNFRSF11A, EIF3M, RAB1A, CLEC9A, CCL3L1, KLHL21, HSPA6, CD48, HLA-DQA2, CD83, ITGB1, ST3GAL6, SNURF, SPIB, KIR2DL2, CCT6B, BIRC3, ABCB1, CDKN3, TSLP, KIF11, TIGIT, GABARAP, SCG2, REPS1, SLC25A37, CAPG, SOX5, PDCD6, BBS12, CD68, CCL20, SMCO4, MS4A2, RAE1, ADGRE1, DAPP1, IRF1, TBX21, CNPY3, FPR2, ITK, AIM2, CCL14, HRH1, GZMH, ANKRD22, AIF1, ISM2, KLRF1, RAET1E, GDE1, SMAD4, TNFRSF1A, MLST8, AMPD2, CTSZ, SLA, HDAC9, RGS1, PILRA, ESCO2, ADCY9, LIPA, NPL, NDUFB9, CD69, CD86, KLRC1, GEMIN6, CHRM3, TYRO3, SIGLEC9, PDCD1, RNF141, HLA-DMB, CD55, CSF3R, IDH3A, AHCYL1, GPR183, KIR2DS1, CLEC1A, MS4A1, KLRG1, FZR1, TNFSF14, FUT4, SLC7A7, ALOX15, CRTC2, ACTN4, ADAMTS12, GPR25, OSBPL1A, CBX6, MC5R, MPZL1, HLA-DPB1, FABP5, TNFAIP2, FURIN, FST, CD36, EGR3, FASLG, IL17RE, AHCYL2, IL17RC, SP100, NTRK1, RNASE3, ST8SIA4, EXOSC9, B3GAT1, IFI16, DCAF12, DPP4, ACP5, CAMTA1, ULBP1, F11R, SAV1, ENG, CDK5R1, AQP3, ERBB3, HTR2B, CEBPA, CD53, GPR65, TREML4, FGF2, C2CD4B, PTGDR2, CD302, FCER1A, ITGB4, MNDA, ATP5MG, CMKLR1, ANXA5, ACAP1, EXO1, DBNL, CSF1R, HNMT, IL26, CCDC88A, C1GALT1C1, HUNK, UBD, CNPY4, PGGHG, DEPDC5, CSTB, PLEK, GAB3, CD109, RPS24, KLF5, GATA3, MBP, SIGLEC5, SRA1, CPM, RETNLB, LGALS1, GSS, RTKN2, TREM1, LIME1, MGAM, TOX4, TRAT1, CXCR6, CCNA1, ATP5F1B, DLC1, SIGLEC7, FTL, NKG7, CD300LF, ENTPD5, MMP25, EIF4A1, YBX2, SELL, STAB1, NRP2, CTSG, CD209, DHFR, GIPR, ALCAM, CCL18, PARVG, CCR5, DLEU7, CAVIN2, CASP3, C5orf15, NFKBIA, HDC, HELLS, SLAMF9, LAMP3, FCGR1A, STAC, IFT80, GATM, CCNB1, IKZF1, PNOC, NR4A3, LTC4S, CD84, KIR2DS4, TRAF1, SETD7, IGFBP5, ASGR2, COX7A2L, SIGLEC10, RALB, FABP1, STAT5B, PRC1, ARHGAP25, KRT86, GAGE2A, ABCD1, IL17A, RETREG1, TNIP2, ADA2, NME8, IGF2, TAGAP, HLA-DOB, SEC14L1, RNF128, DGKH, FRMD4A, RCSD1, B3GALT2, NUF2, NRP1, GRIN1, FOXP3, BZW2, ATP6V1A, C3AR1, AMT, ABHD3, LILRA5, CENPF, GLS2, SIK1, INPP5F, SDCBP, EXOC6, CSTA, SLC35B3, APOBEC3A, LCK, BCL2, THBD, CMA1, FCGR2B, PRSS23, PDPN, CFP, GLUD1, ADAM28, DARS1, MAK, FERMT3, CYLD, SH2D6, HLA-E, PSAT1, TNFRSF6B, GPR137B, KIR3DL2, CLCN5, MOCOS, FN1, CREB5, CCL21, MARCKSL1, SPCS3, CD27, FCRL1, KIRREL3, KRT23, FCER1G, GASK1B, VCAM1, METRNL, CREB1, CD300LB, IL17F, IFITM2, CLEC5A, XPO6, CD3G, DOCK9, ZCCHC2, CSF2RA, RUBCN, BLK, TREML1, C1orf162, CHST12, LILRB5, PDE4B, GNAI1, MYC, CCL1, OGT, ARHGAP15, CDC25C, VIM, CSF2, CNR2, CCL23, CD33, RAB38, CD38
Column: peerj-09-11494-s005.xlsx-S1-Table_S1_28_types_of_tumor-infiltrate_immune_cells
Caption: Fig. 1. Using the gene set associated with 28 types of infiltrating immune cells (**Table S1**)  Tables S1–S7  Click here for additional data file

Genes (370): SLC4A4, PAX2, CRABP1, GRIN2C, CTLA4, SPX, NTRK1, LY6G6C, SLC34A2, CCL22, HLA-DQB2, TNN, KRT6A, HES2, ARSF, MMP12, MT1H, CXCL5, TNFRSF13B, WNT7A, CCN5, CD1B, COXFA4L3, RNF150, GPR25, ALOX5, TMPRSS6, KLK3, UGT3A2, DIO1, HS6ST3, C2CD4A, FCRL2, AMTN, PLEKHD1, SLC6A14, MAPK4, PRIMA1, SLC18A3, CECR2, DAPP1, KLK15, TIGIT, STMN2, TNFRSF18, EBI3, SLC5A7, IGFL1, ICOS, PRRT4, CXCL9, FCER1A, PAX1, RGS8, IVL, CXCL13, FAM163A, FABP4, SYT12, ST6GAL1, BMP8A, CST1, WNT4, FN1, CWH43, PODNL1, CNTNAP2, HHIPL2, FRMD5, SLC30A8, VTCN1, CYP26A1, TMEM92, KCNJ13, MRO, ALDH3B2, FUT3, CHRNA1, OR4D10, LCN2, GCK, CIB4, FXYD3, FST, CCL20, TECTB, GPR87, NAT16, NR0B2, ADGRV1, CACNB4, COL9A3, SYT1, CTHRC1, TRIM50, PPY, PSG4, MUC16, PSG1, AKR1C2, MAFA, SLC5A8, CD1A, GATA5, ALOX15B, ZNF804B, CNTFR, RASSF10, CD79A, DNAJC5B, SFRP2, RASSF6, SDR16C5, BCAN, LINGO2, KCNK17, PWWP3B, HLA-DOA, ASXL3, MZB1, EPHA5, ELANE, SLC47A2, GOLGA8M, SLC6A20, CEACAM6, MT1F, BTBD17, CLDN10, CST6, CD52, HLA-DRB5, IGLL5, CCL24, BPIFB1, SAMD5, FLRT1, COL11A1, HMGCS2, IL4I1, MROH2A, DSC3, LMX1B, SYT9, KRT6B, MSI1, CPXM1, KANK4, CDH16, SIGLEC6, COL10A1, SH2D6, CARTPT, KRT16, FHL1, CLCNKA, ETV7, MPPED2, ODAM, COL6A5, IL22RA2, TCEAL6, SELENOV, STXBP5L, MUC21, CYP2S1, LGI3, NPPC, NIM1K, MT1HL1, LUM, CFB, IFNG, ETNPPL, LRRTM1, KCNAB1, CABCOCO1, ADIG, WSCD2, EPYC, ASTN1, UBD, SLC28A3, SAA2, KIF1A, TAFA2, ADGRF4, IGFBPL1, EBF4, CUX2, FGF12, LRP1B, PDZK1IP1, CD1C, SLC29A4, SAA2-SAA4, SERPIND1, KCNJ1, MAB21L4, OR4D6, LTB, NEB, MARCO, TNFSF18, MLN, LTA, RETN, SLC14A2, KCNK16, GRIK4, SLAMF1, SFTPB, CXCL17, SFN, TMPRSS11E, B3GNT3, PSG8, CCR9, PLA2G2D, NKX3-2, TPSD1, SLC5A5, PLA2G2E, S100B, HLA-DQA2, HLA-DQB1, NPY, SOSTDC1, SIGLEC12, C2CD4B, GDF10, IRS4, KIT, CCL7, BIRC7, CAPSL, ZNF536, MYH3, INSYN2B, SLPI, PPBP, OR13A1, GABRB3, CHIT1, TRAPPC3L, C1QL2, CCL13, EMID1, MMEL1, KCNA2, SLC5A1, MMP10, P2RY6, CCL17, LEFTY2, CD1E, DGKI, KRT85, PYGM, RAB27B, KRT13, MUC1, SERTM1, IPCEF1, DMBX1, IL37, PPARGC1A, TACSTD2, OLFM4, INHBE, KIF19, SIRPG, INHBC, HLA-DQA1, LRRC15, CXCL1, GLDC, MMP11, APOA4, AGTR1, ZMAT4, TPO, ENPP3, TENM2, TBXT, SERPINB2, CCL18, ADAMDEC1, APOA1, SAA1, OTOS, IL36RN, HGD, CSF2, SEMA3D, ABCC8, NWD1, FAM167A, ZBP1, SCGB3A2, SERPINA1, TFF3, BARX2, MCEMP1, VGLL1, CD177, LYZ, GJA3, S100A2, ELMO1, TCN1, TMEM40, HAP1, KCNN4, ATP4A, SLAMF7, HLA-G, SCUBE1, MMP7, SFRP1, DLG2, TEKT4, AKR1C3, ALDH1L1, SLITRK6, GOLGA8Q, MYBPH, NXPH4, FER1L6, MAPT, MMP13, IGF2BP3, BATF, ADM2, SPRR2D, KRTAP2-3, MT1G, PKHD1L1, MYO1G, TFCP2L1, NECTIN4, NOL4, LY6D, AQP9, TMPRSS4, MIOX, GSDMC, IL2RG, DHRS9, CALML3, ST6GALNAC5, DPP6, ADAM12, RAG1, DCSTAMP, IGFL2, GALNT5, AKR1C1, LBP, RAG2, SPRR1B, COL1A1, CD207, COL25A1, IRX6, DIRAS2, ADAMTS14, CHI3L1, SLC6A17, TBX22
Column: peerj-09-11494-s005.xlsx-S4-Table_S4_Differentially_expressed_gene_in_ICIcluster
Caption: Fig. 1. Using the gene set associated with 28 types of infiltrating immune cells (**Table S1**)  Tables S1–S7  Click here for additional data file

Genes (68): BLK, TXLNB, NIBAN3, SERPINA9, CD5L, VPREB3, UBD, IL7R, BPIFB1, TNFRSF13C, MS4A1, SAA2, IGLL5, JCHAIN, FCRLA, CD19, GZMK, SFTPA2, FCRL2, FCRL3, CASQ1, SPIB, STAP1, PAX5, FCAMR, CCR7, CD79A, SERPINA5, TRAT1, MYL2, TNNT3, CKM, PSG8, CXCL13, AIM2, LAMA3, POU2AF1, SFTPA1, CLEC17A, SAA2-SAA4, CCL19, SAA1, FCRL5, TNNI2, GREM1, FLT3, TNFRSF17, FDCSP, LILRA4, P2RX5, CLEC4G, TLR10, CLCA2, XCR1, LAX1, XIRP1, CCL21, FCER2, CR2, CNR2, PLA2G2D, AMPD1, TCL1A, KRT5, IGLL1, BTLA, FCRL1, MYH7
Column: peerj-09-11494-s005.xlsx-S4-Unnamed_8
Caption: Fig. 1. Using the gene set associated with 28 types of infiltrating immune cells (**Table S1**)  Tables S1–S7  Click here for additional data file

Genes (862): IFNG, TXLNB, SP140, C1R, CCL20, HSPB7, OGN, SIRPB1, XIRP1, FAM167A, TNFRSF18, OSM, MFAP5, FPR1, THBS2, BIN2, UNC5CL, LRRC15, MEI1, ARSF, SLC25A47, ITGA4, KRT13, CEACAM6, CHI3L1, APOA4, SFN, L1CAM, CALHM6, RAG2, FCGR3A, GZMH, SLC6A17, HLA-DPB1, NPPC, MT3, DSC3, CTSC, ATRNL1, RIMKLA, FAM163A, CARD11, LAIR2, RGS1, CASQ1, CNTN1, SLC27A4, KIF21B, ANXA8, EHF, CXCL8, DOK3, SYT13, ZNF683, ARL14EPL, C2CD4B, CLEC4F, ADRA2A, TREML2, TNFSF9, CORIN, XDH, HOGA1, MYO1G, EBI3, HLA-DOA, NCKAP1L, SASH3, AKR1C1, CALML3, JCHAIN, ALOX5AP, EVI2B, IGSF6, CMKLR2, NAPSA, ADGRV1, CARTPT, VAV1, TRAT1, POU2F2, TFF2, CD19, BTLA, KLK15, SACK1A, SCIMP, CRYBG2, KRT5, NOL4, SPIB, AMTN, APOL4, DAND5, GNA15, MS4A1, GABRQ, PODNL1, SIGLEC9, HLA-DMA, CLEC10A, SERPINA1, IL1RN, IL2RA, FPR2, FYB1, CARMIL2, PTPRQ, SLA2, CKMT2, IRX6, DAW1, CCL19, TBXT, STYK1, SEMA3D, C1S, NTS, FCAMR, LAG3, ACKR1, DMBT1, CCL21, SLFN12L, PTGER2, GLDC, FST, FASLG, NRSN1, CD48, SEMA3C, CD163, ZFP57, COLEC12, VTCN1, TPSD1, FCRL6, LIPM, FCRL2, HMGCS2, PDGFRA, TYROBP, MRC1, LAMA3, SCML4, DES, EXOC3L4, SELL, SFTPA2, BTK, CCL23, DCSTAMP, AIF1, PLEKHD1, C16orf54, SLC18A3, FCGR1A, ELAPOR1, VNN1, MPEG1, HLA-DOB, SERPINB2, CLEC12A, IGLL5, ALK, CSMD1, STAP1, BLK, P2RY10, MT1F, MS4A4A, CAPN8, LDHD, FXYD3, CXCL14, WNT4, BATF, AMPD1, KCNAB1, TNFRSF9, PLAUR, CXCL5, CORO1A, SPN, TMEM150B, CD200R1, KRT6A, NAT16, PPY, SCGB3A2, CCR8, UTS2, CERKL, TNFSF13B, MMP10, CLDN10, CD33, LILRB4, ASTN1, CD300LF, CD300E, EPYC, TMEM236, SIGLEC10, MYBPH, TBX21, SPX, CSF2, ANKRD1, CD1E, HAPLN3, LILRA6, HLA-G, ASB2, ETV7, TPSAB1, LEFTY2, IL37, CD177, STMN2, ITGBL1, ARHGEF38, BEX1, BTBD17, STXBP5L, MS4A6A, HPGDS, CCR7, IGFBPL1, CTNND2, LTB, DAPP1, INHBC, NCF4, CD3E, SOX3, GZMK, PTCRA, ZNF536, HSD11B1, SIGLEC6, ABCD2, SAMSN1, C1QC, S100B, FCRL1, TNFSF14, MYL2, HTRA4, CXCL2, PSTPIP1, JAML, SIT1, PDCD1LG2, HLA-DRB5, IL2RG, CD40LG, ADAM19, LYZ, BMAL2, OSCAR, WDFY4, HLA-DRA, CCR9, DUOXA2, PIM2, STAC, IVL, XCL2, SIGLEC14, TASL, SLC22A31, MMP9, WIF1, ARHGAP9, FCMR, OR13A1, CD68, OMD, SERPINB5, HGD, CLEC5A, WAS, CCL4, BMP8A, MNDA, CD1A, CNTNAP2, DCN, SLC2A5, C1QA, COXFA4L3, TFF3, ITK, GZMA, PDZK1IP1, FRMD5, CD53, COL9A3, LOX, EMID1, DIO3, CR2, TAFA2, SFRP1, RGS8, C3, FCER1A, FER1L6, PTGIS, KCTD8, CHIT1, PLA2G2D, TMEM176B, GPR84, PIWIL1, CASS4, XG, ENPP3, IGFL2, SLC6A14, SLITRK5, AQP3, MMP11, GNG8, LINGO2, AGRP, HSD11B2, HLA-DRB1, MMP12, GRAP2, KRT14, PYGM, PLEKHS1, ITGAL, ICAM3, TBX22, SLC6A20, POSTN, CXCL1, CD5L, SCUBE1, TMEM52B, HSPA6, TRIM50, LCP1, SERPINA9, CD74, MUC21, MYBPC2, RNASE2, CTSG, ANKRD22, SLC29A4, CD80, ZNF469, TLR6, ADCY7, SNX20, CYP17A1, AQP7, TCN1, MPPED2, CRTAM, SLAMF8, NIPAL4, CYBB, PRRT4, NCR3, TMEM156, CIITA, CD180, ELANE, SLC5A8, BCAT1, HCK, VSNL1, CCL13, SELENOV, AOAH, DCLK1, IGDCC3, RAC2, HK3, NOD2, ARL4C, MYH3, CD2, PPP2R2C, TFEC, CH25H, WNT10A, KIF19, RGS17, SAA1, SACK1E, S100A2, IGLL1, LAIR1, CUX2, NPY, GRHL3, PMAIP1, VCAM1, SFRP4, TNC, GPR174, SIGLEC12, CSF2RB, GRIK4, SLC5A7, SFTPB, CXCL13, CCR1, TNFRSF17, ADGRF4, LY96, PIP, FCRL3, TCL1A, KRT6B, CEACAM4, HCST, NR0B2, LILRB1, TESPA1, CST1, MROH2A, VNN2, CD84, CD1B, PRIMA1, PTGS2, SPRR1B, COL5A1, KMO, PSMB9, TLR10, AGTR1, SFTPC, ADM2, LUM, TNFRSF13B, PAX2, IGFL1, SH2D6, IKZF1, SDR16C5, SAA2-SAA4, CXCL9, ASXL3, S100A8, CWH43, TRAF3IP3, GPR82, ACP5, CXCL11, ANPEP, CRABP1, RAG1, IL10, ST6GALNAC5, FAP, TMPRSS6, APOBR, TMEM40, GALNT5, GPR87, KCNJ1, CDH11, NCF2, CD7, LST1, COL11A1, ITGAM, SLC47A2, CXorf65, FUT3, CLCNKA, MT1H, GBP2, KCNN4, TRAPPC3L, CD52, SH2D1A, FCGR2B, AQP9, KCNK16, FCN1, SELPLG, FCER1G, LAX1, CD37, IL2RB, ABTB3, RASSF10, TMPRSS11E, RNF157, CTSK, INSL3, ATP4A, CST7, C7, SLN, C19orf81, DPP6, CIB4, LILRA4, UBD, VCAN, INSYN2B, POPDC3, FLRT1, TEKT4, S100A10, S100A9, RETN, MUC1, LRP1B, TLR8, JAK3, SLC28A3, PTPRO, MLN, BATF3, CA4, SLAMF6, GRP, IBSP, TUBB3, OR4D10, DOCK2, SLC4A4, CPNE7, GFI1, C11orf86, TREM2, ADAM12, ADGRG5, CLCA2, SRPX2, NQO1, SERTM1, F2RL2, GZMM, INAVA, IL1R2, CYTIP, RNASE6, NNMT, CD6, ADAMTS14, COL10A1, PSG8, RAB27B, SFRP2, ZBP1, SAMD3, ASPN, GBP5, GATA5, PGF, SPRR2D, MAPT, STAT4, EBF4, HLA-DQB1, SAA2, P2RX1, TAGAP, NINJ2, SECTM1, INHBE, CXCR6, MUC16, DIO1, PYHIN1, XPNPEP2, CXCL3, TRIM46, GZMB, LBP, SYT1, GPR25, FERMT3, MMP13, IL7R, ITGB2, CD209, GOLGA8Q, SLC14A2, SLC5A1, FOXA3, JSRP1, PTPN7, VSIG4, SCGB2A1, KCNA2, SCG2, IRS4, BPIFB1, SERPINF1, CEACAM21, GNLY, LILRB2, SPOCD1, NIBAN3, AHNAK2, LY6D, FCRLA, NIM1K, GRIN2C, XCL1, RUNX3, CLEC17A, OTOS, MSR1, PKHD1L1, TIGIT, FLT3, TMPRSS4, KRT17, CCR2, CCL5, MT1G, DNAJC5B, QPRT, CTHRC1, APOA1, FOXP3, DHRS9, TNFSF18, KIF1A, NABP1, KRT16, ZNF831, PRR33, C1QB, MSC, CKM, SIRPG, CPA3, APBB1IP, CTSE, WNT7A, BCL2A1, SPI1, GPR18, HHATL, ETNPPL, ALOX15B, OR4D6, CSTA, SCD, ACOT12, FCGR2A, GPR37L1, ADAM8, P2RX5, LIMD2, CD1C, TNFSF8, CD69, C2, RARRES1, CTLA4, CFH, P2RY6, HLA-DPA1, OLFM4, CLEC7A, OGDHL, HLA-DQA1, LCK, PPARGC1A, HES2, WSCD2, VGLL1, RHOH, ACTBL2, COL7A1, ENO3, HAS1, AZU1, NRAP, MMEL1, SLITRK6, TMEM176A, TNFSF11, MAPK4, ADAMDEC1, CCN4, RGS18, ZMAT4, THEMIS, COL6A3, ADAM23, HAVCR2, C2CD4A, CHRNA1, FPR3, SLC30A8, PAX1, EOMES, COL1A1, GCK, FDCSP, GPR68, IRF8, NKG7, FN1, CCR4, GOLGA8M, PDCD1, CCL22, LY86, ARSI, SLAMF1, FFAR4, TGM2, LCN2, WNT2, KCNK17, IL24, ZNF804B, PLCB2, ADIG, ICAM1, MIA, CD86, CD101, DOK2, CD28, TREM1, FCER2, C3AR1, KLRB1, KIT, CCL7, IL21R, MARCO, KLHL6, SLAMF7, COL6A5, CCL17, DLL3, PLPP4, FGF12, TECTB, TPSB2, STK17B, CD3D, GPNMB, LRRN4, BIRC3, NXPH4, CABCOCO1, CYTH4, SLPI, ICOS, CYP2S1, CLEC4G, MCEMP1, PAX5, MSI1, TMIGD2, CXCL17, PLAU, FCRL5, TNF, EVI2A, UBASH3A, CD79B, PTPRC, LSP1, LY9, STEAP1, TIPE2, MZB1, ALDH3B2, COL12A1, CXCL10, POU2AF1, ALDH1L1, IL12RB1, LGI3, LGALS2, MRO, DIRAS2, NKD2, HLA-DQA2, CFB, PARVG, GPA33, CD5, XCR1, CCL18, BEND6, VSIG1, ARHGAP30, C1QL2, CACNB4, ALOX5, IL4I1, TNNT3, MT1HL1, OLR1, CYP26A1, CD207, LAPTM5, B3GNT3, ITGAX, GABRB3, PIK3R5, CALB2, COL3A1, KCNE5, IL6, TMEM100, CD3G, TMEM92, LTA, TFPI2, CDH16, KRTAP2-3, CD70, SH2D2A, CD247, SLC34A2, TNNI2, CCR5, PKNOX2, ATP12A, AIM2, HLA-DQB2, MIOX, TNFAIP6, COL1A2, NKX3-2, GPR171, KIAA1755, CNTFR, PTPN22, CCN5, TPO, MMP7, TFCP2L1, HAP1, TNFSF4, TNFRSF13C, IL22RA2, CCL24, NCF1, TRPV6, CD79A, ABCC8, APCDD1L, CAPSL, PLEK, ZAP70, PPBP, MYO1F
Column: peerj-09-11494-s005.xlsx-S4-Unnamed_16
Caption: Fig. 1. Using the gene set associated with 28 types of infiltrating immune cells (**Table S1**)  Tables S1–S7  Click here for additional data file

Paper: PMC8142931
